Paper: PMC8994386
Gene lists read by software from the paper's tables and supplementary files (Rummagene). Names were converted to human gene symbols, whatever the organism studied; row order is not kept.

Column: 13287_2022_Article_2817.nxml--Unnamed_0
Caption: mRNA extraction and purification were executed by the TRIzol method following the standard protocol [**1**]  List and sequence of primersRUNX2ALPLPPARGADIPOQACANSOX9IL1AIL6TNF-αCASP9TBP
Genes (10): ACAN, ADIPOQ, ALPL, CASP9, IL1A, IL6, PPARG, RUNX2, SOX9, TBP
